Paper: PMC9675776
Gene lists read by software from the paper's tables and supplementary files (Rummagene). Names were converted to human gene symbols, whatever the organism studied; row order is not kept.

Column: 41598_2022_Article_24421.nxml--Genes
Caption: aggregated at the end to compile and report a list of significant genes. Table **7**  Top 10 significant genes that were aggregated by the RobustRankAggreg tool for the GDS2545 datasetMYL1RNF44UBN1N4BP2L1GDI1ARL17BMYLPF
Genes (7): ARL17B, GDI1, MYL1, MYL11, N4BP2L1, RNF44, UBN1
